Paper: PMC6930242
Source: Rummagene, which extracts columns of genes from supplementary tables. Genes are given as human symbols even where the study used another organism, and not in the table's order.

Column: Data_Sheet_1.docx-3-Gene_Symbol
Caption: were recruited from household contacts of patients with ATB from a 6-year follow-up study (**Supplementary Figure 1**)  Click here for additional data file
Genes (358): A2ML1, A4GALT, ABCC3, ADGRG2, ADRA2A, ADSS1, AGAP1, AHNAK2, AIFM3, AK8, ALKAL2, ALOX5, ANGPT4, ANGPTL4, ANKRD35, ANKRD66, ANLN, APCDD1L, APOC4, APOE, ARHGAP6, ARHGEF18, ASCL4, ATP8B3, BAIAP3, BCAN, BHLHE22, BIRC7, BMP1, BMP10, BST2, C14orf132, C4A, C7orf57, CABP4, CACNA1C, CALHM1, CALY, CARD16, CC2D2B, CCDC200, CCDC40, CCL4L2, CCN2, CCR9, CCSER1, CD1A, CD300E, CD300LB, CD40, CDCP2, CDKN2B, CFAP210, CFAP91, CFHR4, CHST1, CHST7, CILP, CIMAP1B, CLEC3B, CLEC4D, CLMP, CLTCL1, CMTM2, CMTM8, CPA3, CPLX1, CPM, CPNE7, CPXM1, CR1L, CRADD, CRISPLD2, CRYBA4, CXCL10, CXCL11, CXCL5, CXCL9, CXCR2, CYP4F3, DAB2, DAPK2, DCST1, DCUN1D3, DDR2, DISC1, DNAH11, DNAJB13, DRD3, DTHD1, DTX3L, DYNLT5, EBF3, EBI3, EDN1, EEPD1, EFHB, EFNA1, EFNA5, ENC1, ENPP3, EPHA1, EPHX3, F10, FAM131B, FAM187A, FAM227A, FAM81B, FBLN2, FBLN7, FBP1, FBXO43, FCER1A, FCRL1, FGF9, FGFR1, FGL2, FN3K, FOXC1, FOXD2, FOXJ1, FOXO6, G0S2, GAB4, GAL3ST4, GALT, GBP4, GBP7, GCH1, GCSAML, GGT5, GJA3, GNG7, GOLGA8T, GPC2, GPNMB, GPR146, GPR157, GPRC5A, GRIP1, GSTM5, H2BC5, H4C16, HBEGF, HCAR2, HDC, HFE, HOXA4, HOXA9, HSH2D, HSPA4L, HTR1F, HYDIN, IER5L, IFI44, IFNG, IGFALS, IL15RA, IL1RN, IL24, IL26, IL31RA, IL5, IRF8, ITGA11, JAG1, JUP, KBTBD11, KCNE2, KCNJ10, KCNT2, KDM4E, KIF4A, KIRREL2, KLHL32, KPTN, LAMB3, LDLRAD2, LGMN, LHFPL6, LIMK1, LINGO3, LITAF, LMCD1, LPAR6, LRG1, LRRC36, LRRC4, LTA, LUM, MAOA, MAP3K20, MATN2, MCEMP1, MCHR1, MDH1B, MEDAG, MEF2C, MMEL1, MMP1, MMP23B, MOV10L1, MPP4, MS4A4A, MSANTD3, MTUS1, MYBL2, MYBPH, MYOF, MYOZ3, NBN, NCAPG, NECTIN4, NEFM, NES, NLRP6, NMUR1, NOD2, NOTCH3, NPFFR1, NPTX1, NUP210L, OAS1, OLFML2A, OLR1, OR1D5, OTOF, P2RX7, P2RY14, P4HA3, PAK3, PALD1, PARP9, PCDHGC3, PCDHGC4, PCDHGC5, PCGF2, PCK2, PDK4, PDSS1, PGAP4, PGBD5, PGM5, PIM1, PINLYP, PKMYT1, PLEK, PM20D1, PMP22, PNMT, POU3F1, PPARG, PRRT1, PRSS36, PTPRB, PVALB, QPCT, RADIL, RASD2, RASSF8, RBMS3, RBPMS2, REPS2, RFX8, RGS16, RGS18, RIPK2, RNF19B, RNF24, ROBO1, RTL8B, RUFY4, RYR1, S100A8, SATL1, SCARF1, SDC1, SDK2, SERPINB9, SERPINE1, SHANK1, SHROOM3, SIAH3, SLAMF7, SLC12A5, SLC17A3, SLC22A4, SLC24A3, SLC25A2, SLC28A3, SLC37A2, SLC4A11, SLC5A5, SLC6A9, SLC9B1, SLCO1A2, SMKR1, SNCAIP, SOCS2, SOWAHC, SPAG4, SPINK9, SPIRE2, SPOCK1, SPTBN5, SRXN1, ST3GAL6, STAB1, STAC3, STAT5A, STOX1, STOX2, SUGCT, SUSD4, SYBU, SYNM, SYT4, SYT5, TAL1, TAP2, TBC1D7, TBX1, TBXA2R, TDRD15, TFRC, TGFBI, TGM2, TIFA, TIMP3, TKTL1, TLR7, TMEM200A, TMEM26, TMEM88, TNFRSF10C, TNFRSF10D, TNFRSF9, TNNT2, TPSG1, TPST1, TRAF2, TREM2, TREML2, TRPV1, TSACC, TSPAN32, TXN, UBQLNL, UNC93B1, VCAN, VSIG2, VWF, WEE2, WIPF3, XAF1, ZBED2, ZNF843, ZSCAN5A

Column: Data_Sheet_1.docx-5-GeneSymbol
Caption: were recruited from household contacts of patients with ATB from a 6-year follow-up study (**Supplementary Figure 1**)  Click here for additional data file
Genes (36): A2ML1, ADGRG2, CCL4L2, CCSER1, CD1A, CXCL10, CXCL11, CXCL9, DDR2, EBF3, EDN1, EEPD1, ENPP3, EPHX3, GPR146, GPRC5A, HBEGF, HCAR2, HSPA4L, IER5L, IFI44, IFNG, IL26, KCNJ10, LRRC36, LUM, MYBPH, OAS1, PDSS1, PGM5, SLC6A9, SPOCK1, TNFRSF10C, VCAN, XAF1, ZBED2

Column: Data_Sheet_1.docx-6-Gene_symbol
Caption: were recruited from household contacts of patients with ATB from a 6-year follow-up study (**Supplementary Figure 1**)  Click here for additional data file
Genes (37): A2ML1, ADGRG2, CCL4L2, CCSER1, CD1A, CXCL10, CXCL11, CXCL9, DDR2, EBF3, EDN1, EEPD1, ENPP3, EPHX3, GAPDH, GPR146, GPRC5A, HBEGF, HCAR2, HSPA4L, IER5L, IFI44, IFNG, IL26, KCNJ10, LRRC36, LUM, MYBPH, OAS1, PDSS1, PGM5, SLC6A9, SPOCK1, TNFRSF10C, VCAN, XAF1, ZBED2

Column: Data_Sheet_1.docx-7-Gene
Caption: were recruited from household contacts of patients with ATB from a 6-year follow-up study (**Supplementary Figure 1**)  Click here for additional data file
Genes (5): A2ML1, EBF3, IFNG, PGM5, TNFRSF10C

Column: fimmu-10-02948.nxml--Gene_symbol
Caption: 26 genes by qRT-PCR, indicating the same regulatory patterns as those identified by RNA-seq (**Table 2**)  Significantly regulated genes in PPD-stimulated PBMCs in pair-wise comparisons validated in test set from Biomarker Identification Cohort by qRT-PCRATB/LTBIIFNGPGM5EBF3TNFRSF10CA2ML1ATB/CONCXCL10ENPP3MYBPHIL26GPR146VCANGPRC5AGPR64LTBI/CONCD1AHBEGFZBED2HCAR2PDSS1KCNJ10
Genes (19): A2ML1, ADGRG2, CD1A, CXCL10, EBF3, ENPP3, GPR146, GPRC5A, HBEGF, HCAR2, IFNG, IL26, KCNJ10, MYBPH, PDSS1, PGM5, TNFRSF10C, VCAN, ZBED2
